Gene lists read by software from the paper's tables and supplementary files (Rummagene). Names were converted to human gene symbols, whatever the organism studied; row order is not kept.

Genes (27): IL12B GPR146 IFIT2 AIM2 DDX4 HLA-DPB1 ANXA1 HLA-DQB2 SCARB1 TNFRSF8 HLA-E BTLA TIGIT IFIT1 CD2 ICOS HLA-DOB MX1 CXCL10 IDO2 CXCL9 B2M CD276 CCL5 CTLA4 HLA-G IDO1
Column: Table_2.docx-0-Gene_symbol
Caption: obtained multiple gene sets of immune signatures from KEGG pathways and published articles ( **Table S2**)  Click here for additional data file

Genes (28): HLA-DMB HLA-DRA CD226 BST2 LAG3 HLA-DQA1 HAVCR2 VSIR SELP CD14 GNLY HLA-A IRF1 PLAT MMP7 CD274 TIGIT ISG15 SLAMF1 TNFRSF9 TIRAP TNFSF9 TLR2 HLA-DRB1 CD19 IFITM3 MX2 IFIT1
Column: Table_2.docx-0-Gene_symbol_1
Caption: obtained multiple gene sets of immune signatures from KEGG pathways and published articles ( **Table S2**)  Click here for additional data file

Genes (27): TNFRSF18 TNFSF14 OAS2 TAP1 ICAM1 OAS1 CD80 PDCD1 CCND1 RSAD2 HLA-DPA1 HLA-DQA2 AHR IFIT3 CD160 HFE HAVCR2 IDO1 PRF1 HLA-C PLA2G2D GZMB CD27 IL33 IL1RN BLNK CD8B
Column: Table_2.docx-0-Gene_symbol_2
Caption: obtained multiple gene sets of immune signatures from KEGG pathways and published articles ( **Table S2**)  Click here for additional data file

Genes (20): ITGA2 TNFSF10 TNFRSF25 LGMN PTGES IRF7 LAG3 NOX1 IFIT3 CD70 MX2 CD244 IFNG REL HLA-B CD28 CXCL10 HLA-A CTLA4 IDO2
Column: Table_2.docx-0-Gene_symbol_3
Caption: obtained multiple gene sets of immune signatures from KEGG pathways and published articles ( **Table S2**)  Click here for additional data file

Genes (20): HLA-F TNFRSF4 IL12A TBX21 TNFRSF12A HLA-DRB5 CD274 MX1 HLA-DMA RETNLB PLA2G2A CD44 LAIR1 LAG3 CD40LG HLA-DQB1 CXCL13 ISG20 PLAUR CXCL9
Column: Table_2.docx-0-Gene_symbol_4
Caption: obtained multiple gene sets of immune signatures from KEGG pathways and published articles ( **Table S2**)  Click here for additional data file

Genes (26): EDEM1 CDKN2A ATG5 HSPA8 FOXO1 CASP1 RAB11A VEGFA NRG3 SH3GLB1 NBR1 AMBRA1 TSC2 TM9SF1 CXCR4 ATG16L1 ITGB1 BCL2 RACK1 ERBB2 PIK3R4 ATG101 GOPC LAMP1 MAPK8IP1 RB1CC1
Column: Table_1.docx-0-Autophagy-related_genes_ARGs
Caption: On the Human Autophagy Database (HADb, http://www.autophagy.lu/), we collected 232 autophagy-related genes (ARGs) ( **Table S1**)  Click here for additional data file

Genes (25): TUSC1 PINK1 WDFY3 VMP1 GRID1 LAMP2 ATG16L2 DAPK1 ERN1 NCKAP1 FOXO3 HSPB8 GOPC BCL2L1 ITGB4 MAPK9 SIRT1 RELA EEF2 RAB1A APOL1 CFLAR CASP3 P4HB ATG7
Column: Table_1.docx-0-Autophagy-related_genes_ARGs_1
Caption: On the Human Autophagy Database (HADb, http://www.autophagy.lu/), we collected 232 autophagy-related genes (ARGs) ( **Table S1**)  Click here for additional data file

Genes (26): ATG2A GRID2 DAPK2 ITPR1 IFNG GAA ERO1A CHMP2B SIRT2 TMEM74 WDR45 MBTPS2 NFE2L2 ARNT GRID1 ATG9A RAB24 ULK1 EEF2K MAP1LC3A RGS19 BECN1 PPP1R15A CASP4 PRKN CALCOCO2
Column: Table_1.docx-0-Autophagy-related_genes_ARGs_2
Caption: On the Human Autophagy Database (HADb, http://www.autophagy.lu/), we collected 232 autophagy-related genes (ARGs) ( **Table S1**)  Click here for additional data file

Genes (26): MAP1LC3B DDIT3 CAMKK2 PARP1 RHEB MLST8 RAB33B CASP8 WDR45B BID GRID2 GABARAP EGFR SPHK1 GAA ULK2 PRKAB1 IKBKB ARSA FADD HDAC1 ATG9B CHMP4B TNFSF10 NFKB1 ATG2B
Column: Table_1.docx-0-Autophagy-related_genes_ARGs_3
Caption: On the Human Autophagy Database (HADb, http://www.autophagy.lu/), we collected 232 autophagy-related genes (ARGs) ( **Table S1**)  Click here for additional data file

Genes (26): EIF2AK2 HDAC6 RPS6KB1 ARSB SUPT20H CANX ATG3 PEA15 BIRC5 NKX2-3 PRKAR1A MAP1LC3C WIPI1 IKBKE TP53 RAB5A DIRAS3 MTMR14 GABARAP CLN3 GABARAPL1 CCL2 SPNS1 ATIC ULK3 RUBCN
Column: Table_1.docx-0-Autophagy-related_genes_ARGs_4
Caption: On the Human Autophagy Database (HADb, http://www.autophagy.lu/), we collected 232 autophagy-related genes (ARGs) ( **Table S1**)  Click here for additional data file

Genes (26): CTSB CAPN1 GABARAPL1 EIF2AK3 MAP2K7 SQSTM1 USP10 PRKCD FAS RPTOR GABARAPL2 BAG1 IL24 MTOR ATG4A WIPI2 TP53INP2 CCR2 PELP1 ATF4 BIRC6 DLC1 HGS ATG13 NLRC4 RAB7A
Column: Table_1.docx-0-Autophagy-related_genes_ARGs_5
Caption: On the Human Autophagy Database (HADb, http://www.autophagy.lu/), we collected 232 autophagy-related genes (ARGs) ( **Table S1**)  Click here for additional data file

Genes (26): TP63 ATF6 PEX14 SAR1A FKBP1A GAPDH RAC1 DNAJB1 UVRAG CD46 ZFYVE1 IRGM EIF2S1 ATG4B GABARAPL2 ATG14 MAPK1 PRKCQ ST13 MYC HIF1A NPC1 BAG3 CAPN10 CTSD BNIP1
Column: Table_1.docx-0-Autophagy-related_genes_ARGs_6
Caption: On the Human Autophagy Database (HADb, http://www.autophagy.lu/), we collected 232 autophagy-related genes (ARGs) ( **Table S1**)  Click here for additional data file

Genes (25): ITGA3 HSP90AB1 SERPINA1 STK11 PTEN EIF4EBP1 ATG10 VAMP3 RAF1 BNIP3 ATG4C CDKN1A GAPDH CAPN2 DNAJB9 NRG1 PEX3 FKBP1B CTSL GNAI3 MAPK3 TP73 KIF5B BAK1 NAF1
Column: Table_1.docx-0-Autophagy-related_genes_ARGs_7
Caption: On the Human Autophagy Database (HADb, http://www.autophagy.lu/), we collected 232 autophagy-related genes (ARGs) ( **Table S1**)  Click here for additional data file

Genes (25): RACK1 CDKN1B ATG12 DRAM1 MAPK8 PIK3C3 BNIP3L CX3CL1 SESN2 TSC1 ATG4D ITGA6 KLHL24 VAMP7 BAX FOS HSPA5 EIF4G1 NAMPT GNAI3 RB1 NRG2 CAPNS1 TBK1 PTK6
Column: Table_1.docx-0-Autophagy-related_genes_ARGs_8
Caption: On the Human Autophagy Database (HADb, http://www.autophagy.lu/), we collected 232 autophagy-related genes (ARGs) ( **Table S1**)  Click here for additional data file

Paper: PMC9900120
